Paper: PMC3120711
Source: Rummagene, which extracts columns of genes from supplementary tables. Genes are given as human symbols even where the study used another organism, and not in the table's order.

Column: 1750-1326-6-33.nxml--Gene
Caption: and then evaluated these SNPs for their association with AD in an exploratory Stage **1**  Stage 1 Analysis of RA-SNPs Association with ADBACE2TRAF1, C5SALL3HLA-DRB1SH2B3BLKRELHLA-EIL2, IL21CCL21PTPN22IRF5CTLA4TNFRSF14
Genes (12): BACE2, BLK, CCL21, CTLA4, HLA-DRB1, HLA-E, IRF5, PTPN22, REL, SALL3, SH2B3, TNFRSF14
